Paper: PMC10227001
Gene lists read by software from the paper's tables and supplementary files (Rummagene). Names were converted to human gene symbols, whatever the organism studied; row order is not kept.

Column: 41598_2023_Article_35581.nxml--Function_No
Caption: Table **2**  Performance study of the IGTT, GTT, PSO and GWA for ten common, well-known mathematical modelsPSOF1MeanWorstSTDF2F3F4F5F6F7F8F9F10
Genes (8): F2 F8 ATP5PF F10 F7 F5 F3 F9

Column: 41598_2023_Article_35581.nxml--Function
Caption: Table **2**  Performance study of the IGTT, GTT, PSO and GWA for ten common, well-known mathematical modelsPSOF1MeanWorstSTDF2F3F4F5F6F7F8F9F10
Genes (9): PIPOX F8 F5 F7 F9 ATP5PF F2 F3 F10
